Source: Rummagene, which extracts columns of genes from supplementary tables. Genes are given as human symbols even where the study used another organism, and not in the table's order.

Genes (6): SYCP3 ZBTB16 DDX4 PCNA SALL4 GATA4
Column: Table1.docx-0-Protein

Paper: PMC12507631
